Paper: PMC12313741
Gene lists read by software from the paper's tables and supplementary files (Rummagene). Names were converted to human gene symbols, whatever the organism studied; row order is not kept.

Column: 12325_2025_3252_MOESM1_ESM.pdf-135-Unique
Genes (4): ID1 ID2 ID3 ID4
